Paper: PMC7235043
Gene lists read by software from the paper's tables and supplementary files (Rummagene). Names were converted to human gene symbols, whatever the organism studied; row order is not kept.

Column: 41467_2020_16361_MOESM3_ESM.xlsx-Fig_6f-Unnamed_1; 41467_2020_16361_MOESM3_ESM.xlsx-Fig_6f-Unnamed_9
Genes (6): DIO3, DIO2, MAB21L3, CENPX, ACKR2, UBA7
